Paper: PMC11762365
Gene lists read by software from the paper's tables and supplementary files (Rummagene). Names were converted to human gene symbols, whatever the organism studied; row order is not kept.

Column: biomedicines-13-00239.nxml-Table_1-Gene
Genes (15): AP4E1, CMIP, CYP19A1, CYP17A1, GNPTG, GNPTAB, FOXP2, SLC6A3, ARMC3, CNTNAP2, FOXP1, NAGPA, DRD2, IFNAR1, PPID

Column: biomedicines-13-00239.nxml-Table_2-Gene
Genes (7): DRD2, NAGPA, CNTNAP2, FOXP1, GNPTAB, FOXP2, GNPTG
